Gene lists read by software from the paper's tables and supplementary files (Rummagene). Names were converted to human gene symbols, whatever the organism studied; row order is not kept.

Genes (751): ANKRD13D APEX1 APPL1 ATP6V1A ATXN10 BAG6 BIRC2 BIRC6 BUB3 CALCOCO2 CALM1 CALML5 CALR CAMK2D CANX CAP1 CAPZA1 CAPZA2 CAPZB CBX1 CBX5 CCAR1 CCAR2 CCDC50 CCT2 CCT3 CCT7 CCT8 CD99 CDC34 CDC37 CDC42 CDC42BPG CDC73 CDH1 CDH3 CDK1 CDK12 CENPL CFL1 CHMP1B CISD3 CKAP4 CKAP5 CLIC1 CLIC4 CLTC CLUH CNDP2 CNOT12 COMT COPA COPB1 COPB2 COPG1 COPS2 COPS3 CORO1B COX4I1 CPNE3 CPSF3 CPSF6 CPT1A CRABP2 CRAT CREB3L4 CSDE1 CSE1L CSNK1A1 CSNK2A3 CSNK2B CSTF1 CTNNA1 CTNNB1 CTNND1 CTPS2 CUEDC1 CUL3 CYFIP1 CYP51A1 DAG1 DARS1 DAXX DAZAP1 DAZAP2 DBI DBNL DCTN1 DCTN4 DCUN1D1 DDB1 DDI2 DDRGK1 DDX24 DDX52 DDX6 DECR1 DHCR24 DHCR7 DHRSX DHX15 DHX9 DIAPH1 DIP2B DIS3 DLAT DNAJA1 DNAJB1 DNAJB2 DOP1B DRG1 DSG2 DSP DYNC1H1 DYNC1I2 EEF1D EEF1G EFHD1 EGFR EHMT1 EID1 EIF2A EIF2AK2 EIF2S1 EIF2S2 EIF3A EIF3B EIF3G EIF3I EIF4A3 EIF4G1 EIF4G2 EIF6 ELAPOR1 ELAVL1 ELOC ELP3 EMB ENO1 EPCAM EPHB3 EPPK1 EPRS1 EPS15 EPS15L1 ERBB2 ERGIC1 ESRP1 ESYT1 ETF1 EZR F11R FABP5 FADS2 FAF1 FAF2 FAM120A FANCD2 FANCI FASN FBP1 FDPS FLNA FLNB FUBP1 FUBP3 GAPDH GCN1 GDI2 GET4 GFM1 GFPT1 GINM1 GLUL GMPPA GMPS GNAS GNB1 GNB2 GNG5 GOLGA2 GOLGA3 GOLGB1 GPI GPNMB GPR157 GPRC5C GPS1 GSN GSS GTF2B GTF3C5 H1-5 HADHA HADHB HAT1 HAX1 HDAC6 HDLBP HECTD1 HECTD3 HERC2 HERC4 HGS HIF1A HIP1 HIP1R HK1 HLA-C HM13 HMGCR HMGCS1 HMGCS2 HNRNPC HNRNPF HNRNPH2 HNRNPLL HNRNPM HNRNPU HNRNPUL1 HSD17B12 HSD17B4 HSP90AA1 HSP90AB1 HSPA1A HSPA4 HSPA6 HSPA8 HSPB1 HSPD1 HSPH1 HTATSF1 HUWE1 IARS1 IARS2 IDH1 IDH2 IFNGR1 IMMT IMPA2 IMPDH1 IMPDH2 INTS10 IQGAP1 IST1 ITCH ITGB1 ITPA ITPR3 JUP KARS1 KDELR2 KDELR3 KDM3B KDM5B KEAP1 KHDRBS1 KHNYN KHSRP KIF20A KIF23 KIF2C KIF4A KIF5B KLC2 KLRG2 KPNA2 KPNB1 KTN1 LAMTOR1 LAPTM4A LAPTM4B LARP4 LASP1 LGALS8 LIG3 LIMA1 LMBRD2 LMNA LMNB1 LMNB2 LPCAT1 LPP LRBA LRRC58 LRRC59 LRRFIP1 LSR MACF1 MAD2L1 MAGED2 MAP3K1 MAP4 MARCKS MARK2 MAT2A MCCC1 MCL1 MCM4 MCM5 MCM6 MCRS1 MDH1 MDH2 MIA2 MIB1 MIS18A MLF2 MORF4L1 MPZL1 MREG MRPL19 MRPL21 MRPS16 MRPS25 MSH6 MT-CO2 MTA2 MTCH1 MTHFD1 MUC1 MVD MYCBP2 MYH14 MYH9 MYL6 MYO1B MYO1C MYO5B MYO6 MYOF NAE1 NAMPT NANS NAP1L4 NAPA NARS1 NCKAP1 NDFIP1 NEDD4L NEDD8 NME3 NMNAT1 NOTCH1 NPLOC4 NQO1 NSF NSFL1C NT5DC1 NUCLEOLIN NUDC NUDT5 NUMA1 NUP155 NUP188 NUP205 NUP214 NUP62 NUP88 NUP93 NUP98 OGA OGT OLA1 OTUB1 OTUD5 PA2G4 PAFAH1B1 PAICS PAPSS1 PCK2 PCM1 PCNA PCYT2 PDCD6 PDCD6IP PDIA3 PDLIM5 PDXDC1 PEG10 PFKL PFN2 PGAM4 PGD PGK1 PGM1 PGRMC1 PHGDH PIGU PJA2 PKM PKP2 PKP3 PKP4 PLA2G4E PLAA PLCXD1 PLD3 PLEC PLIN2 PLXNB2 PLXND1 PMVK PNPLA2 PODXL POF1B POLA2 POLD3 POLDIP3 POLI POLR2B PPA1 PPDPF PPIA PPL PPM1G PPP1CA PPP2R1A PRDX5 PRDX6 PREX1 PRKAR1B PRKDC PRKRA PRMT1 PRPF19 PRPF6 PRR11 PRRC2A PRXL2B PSMA1 PSMA2 PSMA3 PSMA4 PSMA5 PSMA6 PSMB1 PSMB2 PSMB3 PSMB6 PSMB7 PSMC1 PSMC2 PSMC3 PSMD1 PSMD2 PSMD3 PSMD5 PSMD7 PSMD8 PSMG1 PSMG2 PSPC1 PTBP1 PTBP3 PTPN23 PTPRF PTPRK PTPRS PUF60 PUM1 PYGB RAB11FIP1 RAB13 RAB14 RAB1A RAB1B RAB27B RAB6A RAB7A RABAC1 RABEP2 RABGAP1 RABGEF1 RACGAP1 RACK1 RAD18 RAD21 RAD23A RAD23B RAD50 RAE1 RAN RARS1 RAVER1 RBBP4 RBBP7 RBCK1 RBM39 RCC2 RCOR1 RDH11 RELA RHOD RHOT2 RIOK3 RNF13 RNF149 RNF20 RNF213 RNF223 RNF25 RNF31 RNF40 RNH1 RNPEP RPA1 RPL11 RPL12 RPL15 RPL18 RPL19 RPL22 RPL24 RPL4 RPL9 RPLP2 RPN1 RPS10 RPS15A RPS16 RPS19 RPS2 RPS20 RPS27A RPS3 RRM1 RRM2 RTF2 RTL8A RUVBL2 S100A11 S100A14 S100A16 S100A6 SACK1H SAE1 SAMD1 SBDS SCAMP1 SCAMP3 SCAMP4 SCD SCP2 SDC1 SDC2 SDC4 SDHA SEC13 SEC23A SEC23IP SEC24C SEC31A SEH1L SEPTIN11 SERPINB6 SERPINH1 SET SETDB1 SF3A1 SF3B2 SF3B3 SF3B6 SFN SFT2D3 SIN3A SKP1 SLC12A2 SLC12A4 SLC12A7 SLC19A1 SLC1A5 SLC25A1 SLC25A3 SLC25A5 SLC27A3 SLC2A1 SLC35E2B SLC3A2 SLC43A1 SLC4A2 SLC5A6 SLC7A5 SLFN5 SMARCC2 SMC4 SMCHD1 SMG8 SMIM14 SMIM22 SMN1 SNRNP200 SNRPD1 SNRPE SNW1 SNX27 SNX8 SORD SPAG9 SPINT2 SPRR1A SPRR2D SPRTN SPTAN1 SPTBN1 SQSTM1 SRCIN1 SRM SRP72 SRRM2 SSB SSRP1 STARD10 STAT1 STIP1 STMN1 STMN3 STX16 SUB1 SUCLA2 SUCLG1 SUMO2 SUPT16H SYAP1 SYNE1 TAGLN2 TARS1 TAX1BP1 TBC1D15 TC2N TCAF1 TDP2 TES THOC3 THTPA TJP1 TKT TLE3 TMEM106C TMEM165 TMEM192 TMEM248 TMEM33 TMEM45B TMEM51 TMEM87A TMPO TNPO1 TOLLIP TOM1 TOM1L1 TOM1L2 TPD52L2 TPI1 TPM3 TPP2 TPT1 TRAF2 TRAFD1 TRIM25 TRIM32 TRIP12 TRMT112 TRPC4AP TRPS1 TSG101 TSN TUBA1B TUBB TUBB3 TUBB4B TXLNA TXNDC17 TXNIP TXNL1 UBA1 UBA6 UBAP1 UBAP2L UBC UBE2C UBE2D3 UBE2E2 UBE2E3 UBE2G1 UBE2H UBE2J1 UBE2K UBE2M UBE2O UBE2R2 UBE2S UBE2T UBE2Z UBE3A UBL4A UBQLN1 UBQLN2 UBQLN4 UBR2 UBR4 UBR5 UBXN7 UFD1 UGDH UPF1 UQCRC1 USO1 USP11 USP14 USP24 USP5 USP7 USP9X VAMP2 VAMP7 VAMP8 VAV2 VCL VCP VDAC2 VPS13C VPS26A VPS29 VPS45 WDR1 WIPI2 WWP1 XPC XRCC5 XRCC6 YARS1 YBX1 YBX3 YES1 YLPM1 YTHDF2 YWHAB YWHAE YWHAG YWHAQ YWHAZ ZC3H11A ZC3HAV1 ZFR ZFYVE16 ZFYVE19 ZMPSTE24 ZMYND8 ZNRD2 ZYX
Column: NIHMS68461-supplement-Supplementary_Table_4.xlsx-Common_and_Exclusive_Elements-Unnamed_1
Caption: revealed marked enrichment for proteins involved in ubiquitin-mediated proteolysis (E1s, E2s, E3s and deubiquitylases; **Supplementary Table 4**)

Genes (437): AARS1 ABCD3 ACBD3 ACLY ACOT7 ACSL1 ACSL3 ACSS2 ACTN4 ACVR1B ADAR ADNP ADSS2 AHNAK ALDH9A1 ALDOC ANK3 ANXA7 AP1G2 AP1M2 AP2A1 AP3B1 ARCN1 ARF4 ARF6 ARHGDIA ARIH1 ARPC2 ARRB1 ASCC3 ASNS ATIC ATP1B1 ATP6V0A2 ATP6V1B2 BASP1 BCAM BCAP31 BCAS1 BRAP BRAT1 BUD31 CACFD1 CALM1 CAP1 CAPZA2 CBX1 CBX5 CCAR1 CCAR2 CCT3 CCT8 CD99 CDC37 CDC73 CDH1 CDH3 CDK1 CDK12 CENPL CFL1 CKAP5 CLIC4 CLTC CNOT12 COMT COPA COPB2 COPG1 COPS3 CORO1B CPSF3 CRAT CSDE1 CSE1L CSNK1A1 CSNK2A3 CTNNA1 CTNNB1 CYFIP1 CYP51A1 DAG1 DAXX DBI DCUN1D1 DDB1 DDRGK1 DDX6 DHCR7 DHRSX DHX9 DIP2B DIS3 DLAT DNAJA1 DNAJB1 DNAJB2 DOP1B DSG2 DSP DYNC1I2 EFHD1 EGFR EIF2AK2 EIF4A3 ELAPOR1 ELAVL1 ELOC ELP3 EMB ENO1 EPCAM EPRS1 EPS15 ERGIC1 ESYT1 ETF1 EZR F11R FADS2 FAF1 FAM120A FASN FLNB GAPDH GCN1 GDI2 GET3 GINM1 GLUL GNB1 GOLGA2 GOLGA3 GPNMB GPRC5C GPS1 GSN GSS GTF2B HADHA HAT1 HAX1 HDAC6 HDLBP HERC2 HERC4 HIF1A HIP1R HK1 HM13 HMGCS1 HMGCS2 HNRNPC HNRNPH2 HNRNPUL1 HSP90AA1 HSP90AB1 HSPA1A HSPA6 HSPA8 HSPB1 HSPH1 HUWE1 IARS1 IARS2 IDH1 IFNGR1 IMPDH1 INTS10 IQGAP1 ITGB1 ITPA KARS1 KDELR2 KDM3B KDM5B KEAP1 KHNYN KIF20A KIF2C KIF4A KIF5B KLRG2 KPNA2 KTN1 LAMTOR1 LAPTM4A LAPTM4B LARP4 LASP1 LGALS8 LMNA LMNB1 LMNB2 LPCAT1 LRBA LRRFIP1 LSR MACF1 MAD2L1 MAP4 MCCC1 MIA2 MIB1 MIS18A MPZL1 MREG MVD MYCBP2 MYO1B MYO5B MYO6 NAE1 NAMPT NANS NAP1L4 NAPA NARS1 NCKAP1 NDFIP1 NEDD4L NEDD8 NME3 NOTCH1 NQO1 NSFL1C NT5DC1 NUCLEOLIN NUMA1 NUP188 NUP214 NUP88 NUP93 NUP98 OGA OGT OLA1 PAFAH1B1 PCM1 PDCD6 PDLIM5 PDXDC1 PEG10 PFKL PGD PGK1 PGM1 PGRMC1 PHGDH PKM PKP2 PKP4 PLCXD1 PLD3 PLXNB2 PLXND1 PMVK PNPLA2 PODXL POLA2 POLI POLR2B PPA1 PPDPF PPIA PPL PRDX6 PREX1 PRKRA PRMT1 PRXL2B PSMA4 PSMA5 PSMA6 PSMB1 PSMB3 PSMB6 PSMB7 PSMD2 PSMD3 PSMD5 PSMD7 PSMG2 PSPC1 PTPN23 PTPRF PTPRK PTPRS PUF60 RAB13 RAB14 RAB1A RAB1B RAB27B RAB6A RAB7A RABAC1 RABGAP1 RACGAP1 RACK1 RAD21 RAD50 RAE1 RAN RCC2 RDH11 RELA RNF149 RNF223 RNH1 RPA1 RPL12 RPL15 RPL18 RPL19 RPL22 RPL4 RPL9 RPN1 RPS10 RPS15A RPS19 RPS2 RPS3 RRM1 RTF2 RTL8A RUVBL2 S100A11 SACK1H SAE1 SCAMP1 SCAMP3 SCAMP4 SCD SCP2 SDC1 SDC4 SEC13 SEH1L SEPTIN7 SERPINB6 SF3A1 SF3B6 SFN SFT2D3 SIN3A SKP1 SLC12A7 SLC1A5 SLC25A5 SLC3A2 SLC43A1 SLC4A2 SLFN5 SMARCC2 SMC4 SMG8 SMIM22 SMN1 SNX27 SNX8 SORD SPINT2 SPRTN SPTAN1 SPTBN1 SQSTM1 SRRM2 SSB SSRP1 STAT1 STIP1 STMN3 STX16 SUB1 SYAP1 TDP2 TES THOC3 THTPA TJP1 TKT TMEM106C TMEM165 TMEM192 TMEM248 TMEM33 TMEM45B TMEM51 TNPO1 TOLLIP TOM1L2 TPD52L2 TPI1 TPM3 TPT1 TRIM32 TRPC4AP TSN TUBA1B TUBB TUBB3 TUBB4B TXLNA TXNDC17 TXNIP UBA1 UBAP1 UBC UBE2C UBE2H UBE2O UBE2Z UBQLN1 UBQLN2 UBQLN4 UBR2 UFD1 UPF1 USO1 VAV2 VCL VCP VPS26A WIPI2 WWP1 XPC XRCC5 YBX1 YES1 YWHAQ YWHAZ ZFYVE19 ZMPSTE24 ZNRD2 ZYX
Column: NIHMS68461-supplement-Supplementary_Table_4.xlsx-Common_and_Exclusive_Elements-Unnamed_3
Caption: revealed marked enrichment for proteins involved in ubiquitin-mediated proteolysis (E1s, E2s, E3s and deubiquitylases; **Supplementary Table 4**)

Genes (60): ABCE1 ADRM1 ANKRD13A AP3D1 BLVRA CACYBP CCT7 CSNK2B DAZAP1 DDI2 EEF1D EIF2S2 EPPK1 GMPS GTF3C5 HECTD1 HNRNPM LPP LRRC59 MAGED2 MAT2A MCM4 MCM5 MCM6 MLF2 MTHFD1 NUP155 NUP205 OTUD5 PIGU PJA2 PRKDC PSMD1 PYGB RBCK1 RIOK3 RNF25 RNF31 RPS20 SEC23A SETDB1 SLC25A1 SRM STARD10 SUMO2 TCAF1 TLE3 TMPO TRAFD1 TRIP12 TXNL1 UBE2G1 UBE2K UBE2R2 UBE3A UBR5 USP7 XRCC6 YLPM1 YTHDF2
Column: NIHMS68461-supplement-Supplementary_Table_4.xlsx-Common_and_Exclusive_Elements-Unnamed_5
Caption: revealed marked enrichment for proteins involved in ubiquitin-mediated proteolysis (E1s, E2s, E3s and deubiquitylases; **Supplementary Table 4**)

Genes (242): ACAD9 ACAT2 ACBD5 ACP3 ACTN1 ACTR2 AIMP2 ALDOA ALOX15B AMBRA1 AMFR ANO6 ANXA5 AP2B1 AP2S1 ARF5 ARHGEF5 ARPC1B ARPC4 ASPH ASPSCR1 ATL3 ATP2A2 ATP5F1B ATP6V0A4 ATP6V1E1 ATXN2 ATXN3 AUP1 BAIAP2L1 CALML5 CALR CAMK2D CANX CAPZA1 CAPZB CCDC50 CCT2 CDC42BPG CHMP1B CISD3 CKAP4 CLIC1 CNDP2 COPB1 COPS2 COX4I1 CPSF6 CRABP2 CUL3 DARS1 DAZAP2 DBNL DCTN1 DDX24 DDX52 DECR1 DHCR24 DHX15 DRG1 DYNC1H1 EEF1G EID1 EIF2A EIF2S1 EIF3B EIF3I EIF4G1 EIF6 EPHB3 ERBB2 ESRP1 FABP5 FANCD2 FANCI FBP1 FDPS FLNA FUBP1 FUBP3 GFM1 GMPPA GNAS GNB2 GNG5 GPI GPR157 H1-5 HADHB HGS HIP1 HLA-C HMGCR HNRNPF HNRNPLL HNRNPU HSD17B12 HSD17B4 HSPA4 HSPD1 HTATSF1 IDH2 IMMT IMPA2 IMPDH2 IST1 JUP KDELR3 KHDRBS1 KIF23 KPNB1 LMBRD2 LRRC58 MAP3K1 MCL1 MCRS1 MDH1 MDH2 MORF4L1 MRPL19 MRPL21 MRPS16 MRPS25 MSH6 MT-CO2 MTA2 MTCH1 MUC1 MYH14 MYH9 MYL6 MYO1C MYOF NMNAT1 NSF NUDC NUDT5 OTUB1 PA2G4 PAICS PCK2 PCYT2 PDCD6IP PDIA3 PFN2 PGAM4 PKP3 PLA2G4E PLAA PLEC PLIN2 POF1B POLD3 POLDIP3 PPP1CA PRDX5 PRKAR1B PRPF19 PRPF6 PRR11 PRRC2A PSMA1 PSMA3 PSMB2 PSMC2 PSMC3 PSMD8 PSMG1 PTBP1 PTBP3 RAB11FIP1 RARS1 RAVER1 RBBP4 RBBP7 RBM39 RCOR1 RHOD RHOT2 RNF13 RNF20 RNPEP RPL11 RPLP2 RPS16 RRM2 S100A14 S100A16 S100A6 SAMD1 SDC2 SDHA SEC23IP SET SF3B3 SLC12A4 SLC19A1 SLC25A3 SLC27A3 SLC2A1 SLC35E2B SLC5A6 SLC7A5 SMIM14 SNRNP200 SNRPE SNW1 SPRR1A SPRR2D SRCIN1 SRP72 SUCLG1 SUPT16H SYNE1 TAGLN2 TARS1 TC2N TMEM87A TOM1 TPP2 TRMT112 TRPS1 TSG101 UBE2J1 UBE2M UBXN7 UQCRC1 USP11 VAMP2 VAMP7 VAMP8 VDAC2 VPS29 VPS45 WDR1 YARS1 YBX3 YWHAB YWHAE YWHAG ZFYVE16 ZMYND8
Column: NIHMS68461-supplement-Supplementary_Table_4.xlsx-Common_and_Exclusive_Elements-Unnamed_7
Caption: revealed marked enrichment for proteins involved in ubiquitin-mediated proteolysis (E1s, E2s, E3s and deubiquitylases; **Supplementary Table 4**)

Genes (74): ABCC3 ACACA ACTR3 AHSA1 ALDH18A1 ATP2A3 CAD CCT4 CCT5 CCT6A DDX17 DDX5 DNMT1 EFTUD2 FARSB FBL KIF1A KRI1 KRT18 KRT19 KRT7 KRT8 MAGED1 MARCKSL1 MCM2 MCM7 MVK NUFIP2 PABPC4 PADI2 PARP1 PDHA1 PFN1 PGAM5 PRPF8 PRRC2B PSMC4 PSMC5 PSMD4 PTGES3 PTMA RAB5A RABEP1 RANBP2 RPRD2 RPS11 RPS21 RUVBL1 S100A7 SEC24B SEPTIN9 SF3B1 SHARPIN SMARCC1 SRRT SRSF3 SUMO1 TALDO1 TCEAL4 TGM3 TRIM28 TTN TYMP UBE2A UBE2E1 UBE2G2 UBE2L3 UBXN1 USP13 USP15 VAPB WRNIP1 XRN2 ZC3H14
Column: NIHMS68461-supplement-Supplementary_Table_4.xlsx-Common_and_Exclusive_Elements-Unnamed_9
Caption: revealed marked enrichment for proteins involved in ubiquitin-mediated proteolysis (E1s, E2s, E3s and deubiquitylases; **Supplementary Table 4**)

Genes (2306): A2M A2ML1 AARS1 ABCA3 ABCB6 ABCC1 ABCC10 ABCC2 ABCC3 ABCC5 ABCD3 ABCE1 ABCF2 ABCG1 ABHD17A ABHD17B ABHD17C ABHD5 ACAA2 ACACA ACAD9 ACADM ACADVL ACAT2 ACBD3 ACBD5 ACKR3 ACLY ACO2 ACOT7 ACOX2 ACP3 ACP7 ACSBG1 ACSL1 ACSL3 ACSS2 ACTL6A ACTN1 ACTN4 ACTR2 ACTR3 ACVR1B ADAM10 ADAM15 ADAM17 ADAM9 ADAR ADCY6 ADGRG1 ADIPOR1 ADIRF ADNP ADRM1 ADSS2 AFF4 AGO1 AGO2 AGO3 AGPAT3 AHCTF1 AHCY AHNAK AHSA1 AIFM1 AIMP1 AIMP2 AK1 AKAP10 AKAP8 AKR1A1 ALB ALCAM ALDH18A1 ALDH1A3 ALDH2 ALDH3A2 ALDH7A1 ALDH9A1 ALDOA ALDOC ALOX12B ALOX15B ALYREF AMBRA1 AMFR AMOTL1 ANK3 ANKFY1 ANKRD13A ANKRD13D ANKRD46 ANLN ANO1 ANO6 ANP32B ANP32E ANTXR2 ANXA1 ANXA3 ANXA4 ANXA5 ANXA6 ANXA7 AP1B1 AP1G1 AP1G2 AP1M1 AP1M2 AP1S1 AP2A1 AP2A2 AP2B1 AP2M1 AP2S1 AP3B1 AP3D1 APEH APEX1 APEX2 API5 APLP2 APMAP APOBEC3B APOD APOE APOH APOL2 APP APPL1 APRT ARCN1 ARF4 ARF5 ARF6 ARFGAP1 ARFGEF3 ARFIP2 ARG1 ARHGAP1 ARHGDIA ARHGEF12 ARHGEF2 ARHGEF5 ARID1A ARID1B ARID2 ARIH1 ARIH2 ARL15 ARL2 ARL6IP1 ARPC1A ARPC1B ARPC2 ARPC3 ARPC4 ARRB1 ARRDC1 ARVCF ASCC3 ASNS ASPH ASPRV1 ASPSCR1 ASXL1 ASXL2 ATF2 ATF7IP ATIC ATL3 ATP11A ATP12A ATP13A3 ATP1B1 ATP1B3 ATP2A2 ATP2A3 ATP2B1 ATP2B4 ATP2C1 ATP2C2 ATP5F1A ATP5F1B ATP5MG ATP5PB ATP5PD ATP6V0A1 ATP6V0A2 ATP6V0A4 ATP6V0D1 ATP6V1A ATP6V1B2 ATP6V1E1 ATP6V1H ATP7A ATP8B1 ATP9A ATR ATXN10 ATXN2 ATXN2L ATXN3 AUP1 AURKA AZGP1 BABAM2 BAG1 BAG4 BAG5 BAG6 BAIAP2 BAIAP2L1 BASP1 BAX BCAM BCAP31 BCAS1 BCL2L1 BCL7A BCL7C BCLAF1 BCORL1 BDH2 BDKRB2 BET1L BIRC2 BIRC6 BKGD BLMH BLVRA BORCS5 BPGM BPTF BRAP BRAT1 BRD4 BSG BTBD1 BUB1B BUB3 BUD23 BUD31 BZW1 C18orf32 C1QBP C1QC C1orf35 C3 C3orf38 C5orf15 CA2 CACFD1 CACNA1I CACYBP CAD CADM1 CALCOCO2 CALM1 CALML3 CALML5 CALR CALU CAMK2D CAND1 CANX CAP1 CAPG CAPN1 CAPN2 CAPNS1 CAPRIN1 CAPZA1 CAPZA2 CAPZB CARD18 CARHSP1 CARM1 CASK CASP14 CAT CBX1 CBX3 CBX5 CCAR1 CCAR2 CCDC50 CCDC6 CCND1 CCNK CCT2 CCT3 CCT4 CCT5 CCT6A CCT7 CCT8 CD151 CD276 CD320 CD46 CD47 CD81 CD96 CD99 CDC34 CDC37 CDC42 CDC42BPG CDC50A CDC5L CDC73 CDH1 CDH3 CDK1 CDK12 CDK2 CDK5RAP3 CDKN2AIP CDSN CELF2 CENPF CENPL CEP250 CETN1 CFL1 CHCHD3 CHD1L CHD3 CHEK1 CHERP CHIC2 CHLSN CHMP1A CHMP1B CHMP2A CHMP2B CHP1 CHTOP CISD3 CKAP4 CKAP5 CKMT1A CLCC1 CLCN5 CLCN6 CLDN12 CLDN3 CLDN4 CLDN7 CLIC1 CLIC3 CLIC4 CLINT1 CLN3 CLP1 CLPTM1 CLTA CLTB CLTC CLUH CMBL CMIP CMPK1 CNBP CNDP2 CNN3 CNNM4 CNOT12 CNOT8 CNP CNTNAP2 COL1A1 COLEC12 COMT COPA COPB1 COPB2 COPE COPG1 COPS2 COPS3 COPS5 COPS7B COPZ1 CORO1B CORO1C COX4I1 COXFA4 COXFA4L3 CPA4 CPD CPNE1 CPNE3 CPSF2 CPSF3 CPSF6 CPT1A CRABP2 CRACR2A CRAT CREB3L4 CREG1 CRIP2 CRYAB CS CSDE1 CSE1L CSNK1A1 CSNK1E CSNK1G3 CSNK2A1 CSNK2A3 CSNK2B CSRP1 CST6 CSTA CSTB CSTF1 CTNNA1 CTNNB1 CTNNBIP1 CTNND1 CTNND2 CTPS2 CTSB CTSC CTSD CTSV CUEDC1 CUEDC2 CUL1 CUL3 CUL4A CUL5 CX3CL1 CXADR CXCR4 CYB561 CYB5A CYB5R3 CYC1 CYCS CYFIP1 CYP51A1 CYRIB DAAM1 DAD1 DAG1 DAGLB DAP3 DARS1 DAXX DAZAP1 DAZAP2 DBI DBNL DCAF4 DCAF6 DCAF7 DCAF8 DCAKD DCD DCPS DCTN1 DCTN2 DCTN4 DCUN1D1 DCXR DDB1 DDI2 DDIT4 DDR1 DDRGK1 DDX1 DDX17 DDX21 DDX23 DDX24 DDX27 DDX39A DDX39B DDX3X DDX41 DDX46 DDX5 DDX52 DDX6 DECR1 DESI1 DGAT2L6 DHCR24 DHCR7 DHFR DHPS DHRS1 DHRS3 DHRS9 DHRSX DHX15 DHX32 DHX36 DHX9 DIABLO DIAPH1 DIP2B DIS3 DKC1 DLAT DLD DLG1 DLST DNAJA1 DNAJB1 DNAJB11 DNAJB2 DNAJB6 DNAJC10 DNAJC13 DNAJC5 DNAJC7 DNASE1L2 DNMT1 DOP1B DPF2 DPM1 DPY30 DPYSL5 DRG1 DSC1 DSC2 DSC3 DSG1 DSG2 DSG3 DSP DSTN DUSP14 DUT DVL2 DYNC1H1 DYNC1I2 EAPP EBNA1BP2 ECH1 ECHDC1 ECHS1 EDC4 EEA1 EEF1D EEF1G EEF2 EFHD1 EFR3A EFTUD2 EGFR EGLN3 EHD1 EHD4 EHMT1 EHMT2 EID1 EIF1 EIF1AX EIF2A EIF2AK2 EIF2S1 EIF2S2 EIF2S3 EIF3A EIF3B EIF3C EIF3D EIF3E EIF3F EIF3G EIF3H EIF3I EIF3L EIF4A3 EIF4G1 EIF4G2 EIF6 ELAPOR1 ELAVL1 ELMO1 ELOC ELP2 ELP3 EMB EMD EML4 ENAH ENDOU ENO1 ENPP1 EPAS1 EPB41L4B EPB41L5 EPCAM EPHA1 EPHA2 EPHB3 EPHB4 EPHX1 EPM2AIP1 EPN1 EPN2 EPN3 EPPK1 EPRS1 EPS15 EPS15L1 EPS8L1 ERBB2 ERBB3 ERBB4 ERBIN ERGIC1 ERH ERO1A ERP29 ERP44 ESAM ESRP1 ESYT1 ETF1 ETFDH ETHE1 EVPL EWSR1 EXOC4 EZR F11R FABP5 FABP7 FADS2 FAF1 FAF2 FAM111A FAM120A FAM168A FAM174B FAM234A FAM91A1 FANCD2 FANCI FAR2 FARP1 FARSA FARSB FASN FAT1 FAU FBL FBP1 FBXL20 FBXO28 FBXO7 FBXW5 FDFT1 FDPS FGA FGB FGFR4 FGG FIP1L1 FIS1 FKBP3 FKBP4 FLG FLG2 FLII FLNA FLNB FLOT1 FLVCR1 FN3K FN3KRP FNBP1L FSCN1 FTH1 FUBP1 FUBP3 FUNDC2 FUS FYCO1 FZD1 G2E3 G3BP1 G3BP2 G6PD GAA GABPA GAK GANAB GAPDH GART GATAD2A GBA1 GBP2 GCC2 GCN1 GDAP2 GDI2 GDPD1 GDPD3 GET3 GET4 GFM1 GFPT1 GFUS GGA1 GGA3 GGCT GID8 GINM1 GIPC1 GIT1 GK5 GLG1 GLUL GM2A GMPPA GMPS GNA11 GNA12 GNA13 GNAQ GNAS GNB1 GNB2 GNG12 GNG5 GNL3 GOLGA2 GOLGA3 GOLGA7 GOLGB1 GOSR1 GOT1 GOT2 GPAA1 GPI GPNMB GPR107 GPR157 GPR39 GPRC5A GPRC5C GPS1 GPT GRB2 GRK6 GRM1 GRN GRSF1 GRWD1 GSDMA GSK3A GSN GSS GSTO1 GSTP1 GTF2B GTF2I GTF3C4 GTF3C5 H1-0 H1-10 H1-2 H1-3 H1-5 H2AZ2 H4C1 HACD3 HACL1 HACL2 HADH HADHA HADHB HAO2 HAT1 HAX1 HCFC1 HDAC11 HDAC6 HDGF HDLBP HEBP2 HECTD1 HECTD3 HEPHL1 HERC2 HERC4 HERPUD1 HGS HIBCH HID1 HIF1A HIP1 HIP1R HIVEP1 HK1 HK2 HLA-C HLTF HM13 HMGA1 HMGB1 HMGB3 HMGCR HMGCS1 HMGCS2 HMGN1 HMGN2 HMOX1 HNRNPA0 HNRNPA1 HNRNPA2B1 HNRNPA3 HNRNPAB HNRNPC HNRNPD HNRNPDL HNRNPF HNRNPH1 HNRNPH2 HNRNPH3 HNRNPK HNRNPL HNRNPLL HNRNPM HNRNPR HNRNPU HNRNPUL1 HNRNPUL2 HP HP1BP3 HPCA HPRT1 HPS6 HRNR HSD17B10 HSD17B12 HSD17B4 HSD17B7 HSDL1 HSP90AA1 HSP90AB1 HSP90B1 HSPA1A HSPA4 HSPA5 HSPA6 HSPA8 HSPA9 HSPB1 HSPBP1 HSPD1 HSPE1 HSPH1 HTATIP2 HTATSF1 HTRA2 HUWE1 HYOU1 IARS1 IARS2 ICMT IDE IDH1 IDH2 IER3IP1 IFNGR1 IGSF3 IGSF9 IL13RA1 IL17RA IL36G IL36RN ILDR1 ILF2 ILF3 ILRUN IMMT IMPA2 IMPACT IMPDH1 IMPDH2 INF2 ING5 INPPL1 INSR INTS10 INTS7 INTS9 IPO7 IQGAP1 IRF2BP2 ISOC1 IST1 ITCH ITGA3 ITGA6 ITGB1 ITM2B ITM2C ITPA ITPR3 ITSN1 IVL JAK1 JMJD6 JOSD1 JUP KARS1 KCNK1 KCTD10 KDELR2 KDELR3 KDF1 KDM1A KDM2A KDM3A KDM3B KDM5B KEAP1 KHDRBS1 KHNYN KHSRP KIAA0319L KIAA0586 KIAA1217 KIAA1958 KIF11 KIF1A KIF20A KIF23 KIF2C KIF4A KIF4B KIF5B KIFC1 KLC1 KLC2 KLHL22 KLK10 KLK13 KLK6 KLRG2 KPLCE KPNA1 KPNA2 KPNB1 KPRP KRI1 KRT1 KRT10 KRT13 KRT14 KRT15 KRT16 KRT17 KRT18 KRT19 KRT2 KRT23 KRT28 KRT3 KRT31 KRT33A KRT34 KRT35 KRT36 KRT4 KRT5 KRT6A KRT6B KRT7 KRT75 KRT77 KRT78 KRT79 KRT8 KRT80 KRT82 KRT85 KRT9 KRTDAP KTN1 LAMP1 LAMTOR1 LAP3 LAPTM4A LAPTM4B LARP4 LARP7 LARS1 LAS1L LASP1 LBR LCN2 LDHA LDHB LDLR LEO1 LGALS3 LGALS3BP LGALS7 LGALS8 LIG3 LIMA1 LLGL2 LMAN1 LMAN2 LMBRD1 LMBRD2 LMNA LMNB1 LMNB2 LPCAT1 LPP LRBA LRP6 LRP8 LRPPRC LRRC41 LRRC47 LRRC58 LRRC59 LRRC8D LRRC8E LRRFIP1 LSM7 LSR LSS LTA4H LTBR LYPLA1 LYPLA2 LYZ MACF1 MAD2L1 MAGED1 MAGED2 MAGOHB MANEAL MAOA MAP3K1 MAP3K6 MAP4 MAP7 MAPRE1 MARCKS MARCKSL1 MARK2 MARVELD2 MASTL MAT2A MATR3 MBOAT7 MCCC1 MCCC2 MCL1 MCM2 MCM3 MCM4 MCM5 MCM6 MCM7 MCRS1 MDH1 MDH2 MDK ME1 MED1 MED17 MED24 MFAP3L MFSD1 MGRN1 MGST1 MIA2 MIB1 MIEN1 MINDY1 MINDY2 MIOS MIS18A MISP MLF2 MORC3 MORF4L1 MOV10 MPDU1 MPRIP MPZL1 MREG MRPL1 MRPL11 MRPL12 MRPL13 MRPL15 MRPL16 MRPL19 MRPL21 MRPL24 MRPL28 MRPL30 MRPL38 MRPL4 MRPL41 MRPL43 MRPL44 MRPL45 MRPL49 MRPL50 MRPL58 MRPL9 MRPS14 MRPS16 MRPS18A MRPS18B MRPS22 MRPS23 MRPS25 MRPS31 MRPS35 MRPS5 MRPS7 MRPS9 MSH2 MSH6 MSMO1 MSN MT-CO2 MTA2 MTCH1 MTCH2 MTDH MTHFD1 MTURN MTX1 MUC1 MVB12A MVB12B MVD MVK MVP MYCBP2 MYH10 MYH14 MYH9 MYL6 MYO18A MYO1B MYO1C MYO5B MYO6 MYOF NAA15 NAA25 NAA50 NACA NADSYN1 NAE1 NAMPT NANS NAP1L1 NAP1L4 NAPA NARS1 NASP NBEAL2 NBR1 NCALD NCAPD2 NCAPH NCCRP1 NCKAP1 NCOA3 NCS1 NDFIP1 NDFIP2 NDRG1 NDRG2 NDUFA5 NDUFA8 NDUFC2 NDUFS3 NDUFV2 NECTIN1 NECTIN2 NECTIN4 NEDD4 NEDD4L NEDD8 NEU2 NEURL4 NF2 NGLY1 NHERF1 NIBAN2 NIPAL2 NISCH NLRX1 NMD3 NME3 NMNAT1 NMRAL1 NOL11 NONO NOP2 NOTCH1 NOTCH2 NOTCH3 NPC2 NPDC1 NPLOC4 NPM1 NPY1R NQO1 NR2F1 NRCAM NRDC NRSN2 NSDHL NSF NSFL1C NSUN2 NT5DC1 NUCKS1 NUCLEOLIN NUDC NUDCD3 NUDT1 NUDT21 NUDT22 NUDT5 NUFIP2 NUMA1 NUMB NUP107 NUP133 NUP155 NUP188 NUP205 NUP214 NUP62 NUP88 NUP93 NUP98 NUTF2 OCLN OCRL ODF2 OGA OGT OLA1 OSBP OSTM1 OTUB1 OTUD5 OXCT1 P2RY2 P4HB PA2G4 PABPC4 PABPN1 PACSIN3 PADI2 PAFAH1B1 PAICS PAPSS1 PARK7 PARN PARP1 PBK PC PCBD1 PCBP1 PCBP2 PCCA PCDH1 PCK2 PCLAF PCM1 PCMT1 PCNA PCNX3 PCYT2 PDCD6 PDCD6IP PDE12 PDHA1 PDHB PDIA3 PDIA4 PDIA6 PDLIM5 PDXDC1 PDXK PEBP1 PECR PEG10 PEG3 PELO PEX1 PEX19 PFDN2 PFDN4 PFKFB3 PFKL PFKP PFN1 PFN2 PGAM1 PGAM4 PGAM5 PGD PGK1 PGLS PGM1 PGM2 PGRMC1 PGRMC2 PHB1 PHB2 PHF2 PHF5A PHGDH PI3 PI4K2A PI4K2B PI4KA PIBF1 PICALM PIEZO1 PIGO PIGU PIK3C2A PIK3C2B PIP4K2B PIP4P1 PIP5K1A PITPNB PJA2 PKM PKP1 PKP2 PKP3 PKP4 PLA2G4B PLA2G4E PLAA PLAAT3 PLCB3 PLCB4 PLCXD1 PLD3 PLEC PLEKHB2 PLEKHH3 PLIN2 PLIN3 PLXNB2 PLXND1 PML PMM1 PMS2 PMVK PNP PNPLA2 PODXL POF1B POLA2 POLD2 POLD3 POLD4 POLDIP3 POLE POLI POLR1A POLR1B POLR1C POLR2A POLR2B POLR2G POLR2H POLR3B POR POTEE PPA1 PPAT PPDPF PPIA PPID PPIL4 PPL PPM1B PPM1G PPP1CA PPP1CB PPP1CC PPP1R9B PPP2R1A PPP2R2A PPP3R1 PPP4C PPP4R1 PPP6R3 PRDX1 PRDX2 PRDX4 PRDX5 PRDX6 PREB PREP PREX1 PRH1 PRKAG1 PRKAR1A PRKAR1B PRKAR2B PRKDC PRKRA PRLR PRMT1 PRMT5 PRPF19 PRPF40A PRPF6 PRPF8 PRR11 PRRC2A PRRC2B PRRC2C PRRT3 PRSS8 PRXL2A PRXL2B PSAP PSAT1 PSMA1 PSMA2 PSMA3 PSMA4 PSMA5 PSMA6 PSMA7 PSMB1 PSMB2 PSMB3 PSMB4 PSMB5 PSMB6 PSMB7 PSMC1 PSMC2 PSMC3 PSMC4 PSMC5 PSMC6 PSMD1 PSMD10 PSMD13 PSMD2 PSMD3 PSMD4 PSMD5 PSMD7 PSMD8 PSMD9 PSME1 PSME2 PSMG1 PSMG2 PSPC1 PTBP1 PTBP3 PTCD3 PTGES2 PTGES3 PTK7 PTMA PTOV1 PTP4A1 PTPN23 PTPRA PTPRF PTPRK PTPRN2 PTPRS PTTG1IP PUF60 PUM1 PWP1 PYGB PYM1 QPCT QPCTL QPRT RAB10 RAB11FIP1 RAB11FIP5 RAB12 RAB13 RAB14 RAB18 RAB1A RAB1B RAB22A RAB25 RAB27B RAB35 RAB3D RAB3GAP2 RAB5A RAB6A RAB7A RABAC1 RABEP1 RABEP2 RABGAP1 RABGEF1 RABGGTB RACGAP1 RACK1 RAD18 RAD21 RAD23A RAD23B RAD50 RAE1 RALA RALBP1 RALY RAMAC RAN RANBP2 RARS1 RAVER1 RBBP4 RBBP5 RBBP7 RBCK1 RBM12 RBM14 RBM15 RBM3 RBM34 RBM39 RBMS1 RBX1 RCC1 RCC2 RCHY1 RCN2 RCOR1 RDH11 RECQL REEP3 REEP5 RELA RELL1 REPIN1 RER1 RET RFFL RHBDF1 RHOB RHOD RHOT1 RHOT2 RINT1 RIOK3 RMDN3 RNASE7 RNF114 RNF13 RNF149 RNF152 RNF167 RNF185 RNF20 RNF213 RNF220 RNF223 RNF24 RNF25 RNF31 RNF40 RNH1 RNPEP RO60 RP9 RPA1 RPF1 RPL10 RPL10A RPL11 RPL12 RPL13 RPL13A RPL14 RPL15 RPL17 RPL18 RPL18A RPL19 RPL21 RPL22 RPL23 RPL23A RPL24 RPL27 RPL27A RPL28 RPL29 RPL3 RPL30 RPL31 RPL32 RPL34 RPL35 RPL35A RPL36 RPL36AL RPL4 RPL5 RPL6 RPL7 RPL7A RPL8 RPL9 RPLP2 RPN1 RPN2 RPRD2 RPS10 RPS11 RPS12 RPS13 RPS14 RPS15 RPS15A RPS16 RPS18 RPS19 RPS2 RPS20 RPS21 RPS23 RPS24 RPS25 RPS27 RPS27A RPS3 RPS3A RPS5 RPS6 RPS7 RPS8 RPS9 RPSA RRBP1 RRM1 RRM2 RSL1D1 RTCB RTF2 RTL8A RTN3 RTN4 RTRAF RUNDC1 RUVBL1 RUVBL2 S100A10 S100A11 S100A13 S100A14 S100A16 S100A2 S100A6 S100A7 S100A8 S100A9 S1PR3 SACK1H SAE1 SAFB2 SAMD1 SAMM50 SAP18 SAR1A SARAF SARNP SBDS SBSN SCAF1 SCAF4 SCAMP1 SCAMP3 SCAMP4 SCARB2 SCCPDH SCD SCFD1 SCP2 SCYL3 SDC1 SDC2 SDC4 SDCBP SDHA SDSL SEC13 SEC16A SEC22B SEC23A SEC23B SEC23IP SEC24B SEC24C SEC31A SEH1L SEL1L SEMA4B SEMA4C SEMA5A SEPHS1 SERBP1 SERINC1 SERINC3 SERPINB12 SERPINB2 SERPINB3 SERPINB4 SERPINB5 SERPINB6 SERPINB7 SERPINH1 SET SETDB1 SETX SF1 SF3A1 SF3A2 SF3B1 SF3B2 SF3B3 SF3B5 SF3B6 SFN SFPQ SFT2D3 SGPL1 SGSM3 SGTA SH3BGRL3 SH3GL1 SHARPIN SHMT2 SIDT2 SIN3A SIVA1 SKIC8 SKP1 SLC12A2 SLC12A4 SLC12A7 SLC12A9 SLC15A4 SLC16A2 SLC16A3 SLC16A9 SLC17A5 SLC18B1 SLC19A1 SLC1A4 SLC1A5 SLC20A1 SLC20A2 SLC25A1 SLC25A11 SLC25A3 SLC25A5 SLC26A11 SLC27A2 SLC27A3 SLC29A1 SLC29A2 SLC2A1 SLC2A10 SLC2A8 SLC35A1 SLC35A2 SLC35B2 SLC35E2B SLC38A2 SLC39A3 SLC39A6 SLC3A2 SLC43A1 SLC44A1 SLC46A1 SLC4A2 SLC52A2 SLC5A6 SLC6A11 SLC6A14 SLC6A6 SLC6A8 SLC7A1 SLC7A2 SLC7A5 SLC9A1 SLC9A7 SLC9A8 SLCO4A1 SLFN5 SMARCA2 SMARCA4 SMARCA5 SMARCB1 SMARCC1 SMARCC2 SMARCD1 SMARCD2 SMARCE1 SMC1A SMC3 SMC4 SMCHD1 SMG8 SMIM14 SMIM22 SMN1 SMPD3 SMPD4 SMS SNAP23 SNAP29 SND1 SNF8 SNN SNRNP200 SNRNP70 SNRPA SNRPA1 SNRPC SNRPD1 SNRPD2 SNRPD3 SNRPE SNRPF SNTB2 SNU13 SNW1 SNX1 SNX17 SNX27 SNX3 SNX5 SNX8 SON SORD SP3 SPAG9 SPINK5 SPINT2 SPOP SPRR1A SPRR2D SPRR2E SPRR2F SPRR2G SPRR4 SPRTN SPTAN1 SPTBN1 SPTBN2 SPTLC1 SQLE SQOR SQSTM1 SRCIN1 SREBF1 SRI SRM SRP14 SRP54 SRP72 SRP9 SRPRB SRRM2 SRRT SRSF1 SRSF11 SRSF3 SRSF6 SRSF7 SRSF9 SS18 SSB SSH3 SSRP1 ST13 ST14 STAG2 STAM STAM2 STARD10 STARD3 STARD3NL STAT1 STAT3 STAU1 STAU2 STEAP3 STIMATE STIP1 STK11IP STK25 STMN1 STMN2 STMN3 STOM STOML2 STRN3 STT3A STT3B STX12 STX16 STX3 STX4 STX7 STX8 STXBP3 SUB1 SUCLA2 SUCLG1 SUCLG2 SUGT1 SULT2B1 SUMO1 SUMO2 SUMO3 SUN1 SUPT16H SUPT5H SVIP SYAP1 SYNCRIP SYNE1 SYNE2 SYT7 TAB1 TACC3 TAF15 TAF5L TAGLN2 TALDO1 TANK TAP2 TARDBP TARS1 TARS2 TAX1BP1 TBC1D15 TBCA TBCB TBK1 TBL1XR1 TC2N TCAF1 TCEA1 TCEAL4 TCIRG1 TCOF1 TCP1 TDP2 TECR TES TF TFAP2C TFF3 TFG TFIP11 TFRC TGFBR1 TGM1 TGM3 THOC3 THRAP3 THTPA TIAL1 TJP1 TJP2 TKT TLE3 TM7SF2 TM7SF3 TM9SF2 TM9SF3 TM9SF4 TMBIM6 TMED7 TMED9 TMEM106C TMEM127 TMEM132A TMEM134 TMEM161A TMEM165 TMEM178B TMEM184A TMEM184B TMEM184C TMEM192 TMEM209 TMEM230 TMEM248 TMEM33 TMEM43 TMEM45B TMEM51 TMEM59 TMEM63A TMEM63C TMEM79 TMEM87A TMEM87B TMEM9 TMEM9B TMOD3 TMPO TMSB10 TMSB4X TMT1A TMUB1 TMUB2 TMX2 TNFAIP1 TNPO1 TNPO2 TNRC6A TNRC6B TNRC6C TNS4 TOLLIP TOM1 TOM1L1 TOM1L2 TOMM20 TOMM34 TOMM7 TOMM70 TOP1 TP53 TP53I11 TPD52 TPD52L2 TPI1 TPM1 TPM3 TPP2 TPR TPT1 TRA2A TRA2B TRAF2 TRAFD1 TRAPPC1 TRAPPC11 TRAPPC3 TRIM21 TRIM24 TRIM25 TRIM26 TRIM28 TRIM29 TRIM3 TRIM32 TRIM44 TRIP11 TRIP12 TRIR TRMT112 TRPC4AP TRPM4 TRPS1 TSC2 TSC22D1 TSG101 TSLIG3A TSN TSNAX TSPAN10 TSPAN14 TSPO TSR2 TSR3 TST TTC39A TTLL12 TTN TUBA1B TUBA4A TUBB TUBB3 TUBB4A TUBB4B TUBB6 TUBG2 TUBGCP5 TUFM TXLNA TXN TXNDC17 TXNDC5 TXNIP TXNL1 TYMP U2AF1 U2AF2 U2SURP UBA1 UBA3 UBA6 UBAC2 UBAP1 UBAP2L UBC UBE2A UBE2C UBE2D3 UBE2E1 UBE2E2 UBE2E3 UBE2G1 UBE2G2 UBE2H UBE2I UBE2J1 UBE2K UBE2L3 UBE2M UBE2O UBE2R2 UBE2S UBE2T UBE2V1 UBE2V2 UBE2Z UBE3A UBFD1 UBL4A UBQLN1 UBQLN2 UBQLN4 UBR1 UBR2 UBR4 UBR5 UBTD2 UBXN1 UBXN4 UBXN7 UCHL3 UCHL5 UCK2 UEVLD UFD1 UFSP2 UGDH UIMC1 UNC45A UPF1 UQCRC1 UQCRC2 UQCRH USO1 USP11 USP13 USP14 USP15 USP16 USP19 USP20 USP22 USP24 USP25 USP28 USP3 USP32 USP33 USP34 USP36 USP37 USP5 USP54 USP7 USP9X VAMP2 VAMP4 VAMP7 VAMP8 VANGL1 VAPA VAPB VARS1 VASN VASP VAV2 VCL VCP VDAC1 VDAC2 VDAC3 VMP1 VPS13C VPS16 VPS26A VPS29 VPS35 VPS36 VPS39 VPS45 VPS4B VPS52 VSIG2 VTI1B WASF2 WBP1L WBP2 WDFY1 WDHD1 WDR1 WDR45B WDR82 WFDC12 WIPI2 WIZ WRNIP1 WTAP WWP1 WWP2 XIAP XPC XPO1 XRCC5 XRCC6 XRN2 XXYLT1 YARS1 YBX1 YBX2 YBX3 YES1 YIPF1 YIPF3 YIPF4 YKT6 YLPM1 YTHDC1 YTHDF2 YTHDF3 YWHAB YWHAE YWHAG YWHAH YWHAQ YWHAZ ZBED1 ZBTB7B ZC3H11A ZC3H14 ZC3HAV1 ZCCHC17 ZCCHC8 ZDHHC20 ZDHHC3 ZDHHC8 ZFR ZFYVE16 ZFYVE19 ZFYVE28 ZMIZ1 ZMPSTE24 ZMYM2 ZMYND8 ZNF185 ZNF207 ZNF24 ZNF326 ZNF451 ZNF687 ZNRD2 ZPR1 ZSCAN18 ZUP1 ZYX ZZEF1
Column: NIHMS68461-supplement-Supplementary_Table_4.xlsx-Master_list_2407_Proteins-Unnamed_1
Caption: revealed marked enrichment for proteins involved in ubiquitin-mediated proteolysis (E1s, E2s, E3s and deubiquitylases; **Supplementary Table 4**)

Genes (222): AARS1 ACOT7 ACSL1 ACTN1 ACTN4 ADNP ADRM1 ALDH9A1 ALDOA ANK3 ANKRD13A ANKRD13D AP3D1 APPL1 ARCN1 ARIH1 ARPC1B ATP5F1B ATXN10 BAG6 BASP1 BCAP31 BIRC2 BIRC6 BLVRA BRAP CALCOCO2 CANX CAP1 CCT8 CDC34 CDH1 CLIC1 CLTC COPA COPG1 CORO1B CPNE3 CPT1A CRABP2 CRAT CSE1L CTNNA1 CTNNB1 CTNND1 CYFIP1 DARS1 DDB1 DDX6 DECR1 DHCR24 DIAPH1 DNAJB1 EHMT1 EIF3A EIF3G EIF3I ELAPOR1 EPPK1 EPRS1 EPS15 EPS15L1 FADS2 FASN FDPS FLNA FLNB GAPDH GCN1 GET3 GFPT1 GPI GSN HDAC6 HERC4 HK1 HMGCS1 HNRNPF HSD17B4 HSPA1A HSPA6 HSPH1 IARS1 IDH2 IMPDH2 IQGAP1 ITCH JUP KHSRP KIF5B KPNA2 LASP1 LIMA1 LMNA LMNB1 LMNB2 LRBA MARCKS MARK2 MAT2A MCCC1 MDH2 MLF2 MTA2 MYH9 MYO1B MYO6 NAMPT NARS1 NUP155 OGT OTUD5 PAPSS1 PCM1 PCNA PDCD6IP PDLIM5 PDXDC1 PEG10 PGK1 PHGDH PKM PLEC PPM1G PPP2R1A PRDX6 PRMT1 PSMA5 PSMB1 PSMB6 PSMB7 PSMC1 PSMC3 PSMD1 PSMD2 PSMD3 PSMG1 RAB14 RAB1B RAB6A RAB7A RABEP2 RABGEF1 RAD18 RAD23A RAD23B RBCK1 RIOK3 RNF40 RNH1 RPL24 RPS10 RPS15A RPS20 RPS27A S100A6 SACK1H SBDS SDHA SEC13 SEC23A SEC24C SEC31A SEPTIN11 SEPTIN7 SERPINH1 SFN SLC12A2 SLC12A7 SNRPD1 SORD SPAG9 SPTBN1 SSRP1 STARD10 SUMO2 TAX1BP1 TBC1D15 TCAF1 TES TKT TOLLIP TOM1 TOM1L1 TPI1 TPM3 TRAFD1 TRIP12 TUBA1B TUBB TUBB4B UBA1 UBA6 UBAP2L UBE2C UBE2D3 UBE2E2 UBE2G1 UBE2J1 UBE2K UBE2O UBE2R2 UBE2S UBE2T UBE2Z UBL4A UBQLN4 UBR4 UFD1 UGDH USO1 USP5 USP9X VCP VPS13C WDR1 YARS1 YWHAB YWHAE YWHAG YWHAQ YWHAZ
Column: NIHMS68461-supplement-Supplementary_Table_3.xlsx-LFQ_Analysis-Unnamed_1
Caption: identify and quantify changes in the ubiquitylome (Supplementary Fig. 7m and Supplementary Table 2, **3**)

Paper: PMC4936519 (part 1 of 3)
